Source: Rummagene, which extracts columns of genes from supplementary tables. Genes are given as human symbols even where the study used another organism, and not in the table's order.

Genes (369): CDH20, TMED4, NAT9, TEN1, PPIA, MAPK14, RAMP3, TAF11, CACNG2, FKBP5, MRAS, TOM1, UBXN4, CD300E, MPST, KIF19, EVPL, PPIL1, SERPINB12, CRYZ, ZNF76, HOXA9, DZIP1L, TNRC6C, RNF152, THSD7B, LHFPL5, KLHL29, KDM4C, COPB2, UNK, CAMK2B, PGBD5, IL2RB, MRPL38, NME9, GRM5, ADAM22, KCTD2, PACSIN1, TSEN54, SRSF2, CIMIP4, YKT6, LGALS3BP, SEPTIN9, CEP295, HMOX1, CARD10, MSH4, MFNG, RECQL5, RBFOX3, ZNRF2, STK38, GGA3, CXCR4, FOXRED2, DBR1, MAPK13, SPSB4, CPNE5, TMEM217, CRHR2, C1QTNF1, ASB17, CYGB, PTPRD, TIMP2, JPT1, SLC25A19, SERPINB13, MTNR1B, SRSF3, ST6GALNAC1, MIF4GD, NT5C, NEGR1, ELFN2, OSBPL3, CASKIN2, PNPLA1, CDR2L, MTCH1, RHBDF2, WBP2, SERPINB10, CHORDC1, BCL2, GDF7, LRRC7, GRB2, FOCAD, NPY, IGFBP1, BNIP5, TRIM64, MB, HOXA10, MC4R, INMT, TMEM235, CFAP69, ENGASE, SLC36A4, FDXR, STK31, GALK1, TRIM65, TEAD3, SERPINB7, GRM4, CLSTN2, METTL23, SLC44A5, ACOX1, APOL3, MTURN, RPL38, PIGN, VPS4B, LMAN1, QRICH2, PIGK, SERPINB5, CANT1, MLN, MGAT5B, TYR, STEAP4, ZACN, SRSF11, CDK3, TXN2, CSF2RB, SMIM29, MYH9, RAX, SLC26A8, SLC38A12, CDKN1A, ZNF532, LHX8, PVALB, ZNF804B, SOX14, SRPK1, CLPSL2, RPL10A, UBE2O, FAT3, JAZF1, FANCE, PRR15, NHERF1, NOD1, OGDH, ACER2, MRPL58, ZCCHC2, PIK3CB, IP6K3, ST6GALNAC2, HOXA3, HUS1, CTSC, CTH, ZRANB2, NPC1L1, GSDME, NUP85, USP36, GARS1, SNRPC, RAB44, H3-3B, ANKRD13C, EVX1, ANKS1A, GRP, NUDT3, HNRNPA2B1, SKAP2, LLGL2, FADS6, TCP11, TDRD15, TMC8, MRPS7, BTBD17, FOXJ1, FAM221A, TK1, IGFBP3, MLLT3, SOCS3, GRIN2C, TNNI3K, TRIM47, DNAI2, CLPS, SMCO4, NAALAD2, CEP70, HMGA1, RAB37, SEC14L1, KDSR, DARS1, PI16, ARMC7, NOX4, WIPF3, FASTKD4, ATP5PD, NCF4, MCM5, FAIM, PANX1, PMAIP1, UNC13D, MYO1G, FPGT, LDAH, A4GNT, HOXA11, CCM2, ARMC12, GPR142, LRRC40, EIF3D, TRIM42, HID1, MINDY4, MED17, SLC25A36, PURB, LCT, ERLN, GALR2, AFMID, HOXA7, ST6GALNAC5, IFT27, LEMD2, MRPS22, TAF1D, RASD2, GTPBP10, TTYH2, CYCS, PGS1, ITGB4, TMPRSS6, SUMO2, UQCC2, SEC11C, BLTP3A, H2AZ2, JMJD6, CD300LB, APOB, HOXA4, TNS3, TAX1BP1, NUDCD3, ESYT3, C1QTNF6, NFE2L3, BIRC5, SAP30BP, PHLPP1, SSTR3, CREB5, SPHK1, CD300H, PTGER3, MCM6, CD300A, EXOC7, DMAC1, SYNGR2, USH1G, FKBP14, BAK1, ARMC8, ZMIZ2, ACADM, CYTH4, SNX10, FOXL2, RPS4Y1, ITPR3, TST, CCBE1, BRPF3, RPS10, RBFOX2, TBC1D22B, HOXA6, FAM237B, TYW3, RBP1, ILRUN, UBALD2, HOXA1, PPARD, CLDN18, MFSD11, ALPK2, HOXA5, TMC6, SPDEF, DDX56, TNFRSF11A, CHN2, RAB38, PXT1, ADCY1, HOXA2, HEPHL1, VSTM5, CBX3, GPRC5C, DEPDC1, RNF157, STEAP2, FGD2, RBP2, OTOP2, TULP1, SERPINB2, SRI, LRRIQ3, RAC2, TEX47, SMIM5, KCTD20, HIBADH, PLEKHA8, RELCH, TRIL, HACD4, SLC24A2, SCRN1, TMEM94, RABGGTB, SCUBE3, SRP68, DNAH17, MALT1, CPLX4, AANAT, PIM1, DEF6, HS1BP3, KCTD17, PALS2, HOXA13, GGCT, DEUP1, SLC16A5, CPVL, OTOP3, STEAP1, CYTH1, NPVF, FBF1, PRPSAP1
Column: Supplemental_Table5.xlsx-Feuil1-Supplemental_Table_5_List_of_genes_possibly_affected_by_the_breakpoints
Caption: to the ARS-UCD1.2 bovine genome assembly. The list of genes obtained is available in **Supplemental Table S5**

Paper: PMC10519396
